Paper: PMC12378236 (part 8 of 16)
Source: Rummagene, which extracts columns of genes from supplementary tables. Genes are given as human symbols even where the study used another organism, and not in the table's order.

Column: 41467_2025_62523_MOESM11_ESM.xlsx-Fig_6a-c-Unnamed_12
Genes (1291): ABCA5, ABCC3, ABHD6, ABI2, ABR, ACLY, ACOX1, ACTA1, ACTC1, ACTG1, ACTL6B, ACTN2, ACTR1A, ACVR2B, ADAM10, ADAM11, ADAM19, ADAR, ADARB2, ADGRB1, ADGRL3, ADGRV1, ADIPOR1, ADK, ADNP, AFAP1, AFDN, AFF4, AGAP3, AGL, AGPAT2, AGPAT5, AGT, AGTPBP1, AHCYL2, AK1, AKAP9, AKIRIN2, AKR1A1, ALDOC, ALPK3, AMPD3, ANAPC5, ANKEF1, ANKFN1, ANKH, ANKRD10, ANKRD17, ANKRD24, ANKRD36B, ANKRD36C, ANKRD37, ANKRD65, ANKS1A, ANKS1B, ANXA11, ANXA6, AP3B2, AP3D1, AP3M2, APEX1, APLP1, APMAP, ARC, ARF5, ARFGEF3, ARHGAP36, ARHGEF7, ARID1B, ARID2, ARL16, ARL4C, ARL8A, ARPP21, ARSJ, ASCL1, ASTN2, ATCAY, ATF5, ATF7IP, ATP1A1, ATP1A3, ATP1B1, ATP2A1, ATP2A2, ATP2B1, ATP2B2, ATP2C1, ATP5F1B, ATP6AP1, ATP6V0A1, ATP6V0B, ATP6V0C, ATP6V0D1, ATP6V0E2, ATP6V1A, ATP6V1F, ATP6V1G1, ATP8A1, ATRX, ATXN7L3B, AURKAIP1, AUTS2, B4GALNT4, B4GALT5, BAALC, BAIAP2, BAIAP3, BAMBI, BASP1, BAZ1B, BAZ2B, BBC3, BCAR1, BCL2, BCL2L1, BCL2L11, BCL7A, BCLAF1, BCR, BDNF, BEX1, BEX2, BEX3, BICD1, BIK, BIN1, BIRC6, BLCAP, BMI1, BPTF, BRAF, BRD3, BRD7, BRWD1, BSCL2, BSG, BSPRY, BTG2, C14orf132, C18orf32, C4orf54, CA8, CACFD1, CACNA1A, CACNA2D1, CACNB3, CACNG1, CACUL1, CADM1, CALM1, CALM2, CALML4, CAMK2B, CAMK2N1, CAMSAP1, CAND1, CANX, CAPRIN1, CASK, CASTOR2, CASZ1, CAVIN4, CBFA2T2, CBFB, CBX3, CBX5, CCDC112, CCDC28B, CCDC30, CCDC34, CCDC6, CCDC74A, CCDC88C, CCER2, CCNJL, CCNL2, CCNT2, CCNY, CCP110, CCSER2, CCT2, CCT3, CCT5, CCT6A, CCT7, CCT8, CD164L2, CD24, CD47, CDC34, CDH1, CDH2, CDH23, CDH7, CDK2AP1, CDK5RAP2, CDKAL1, CDKN1C, CDYL, CECR2, CEL, CELF1, CELF2, CENPV, CEP15, CEP170, CEP350, CEP68, CEP85L, CERK, CERKL, CETN2, CFAP144, CFAP298, CHD4, CHD6, CHD7, CHD8, CHGA, CHGB, CHI3L1, CHLSN, CHRNA1, CHRND, CHRNG, CHST11, CIAO2B, CIB2, CIRBP, CITED2, CKAP5, CKB, CKM, CLASP1, CLASP2, CLDN3, CLDN4, CLDN7, CLDN9, CLEC18C, CLIP3, CLSTN1, CLSTN2, CLUL1, CMIP, CNIH2, CNOT7, CNR1, COBL, COL13A1, COL19A1, COL22A1, COL25A1, COL4A4, COL9A3, COQ9, COTL1, COX17, COX5A, COX6A2, COX7A2, CPD, CPEB4, CPLX2, CPTP, CPXM2, CRACD, CRACDL, CRIP2, CRMP1, CRYAB, CSDE1, CSNK1A1, CSNK1E, CSTPP1, CTBP1, CTNNA1, CTNND1, CTNND2, CTXN1, CUTA, CXADR, CXXC5, CYB561, CYB5R1, CYC1, CYLD, CYTH2, DAAM1, DACH1, DACT1, DAG1, DAP, DAPL1, DBN1, DBNDD1, DCAF7, DCTN1, DCTN2, DCTN4, DDB1, DDHD1, DDI2, DDIT4L, DDR1, DDX11, DDX17, DDX24, DDX42, DDX46, DDX6, DEPP1, DES, DGKD, DGKZ, DHPS, DHRS7, DHX30, DHX9, DKK2, DLG1, DLG2, DLGAP1, DLK1, DLL3, DMKN, DMPK, DMRT2, DNAAF2, DNAAF3, DNAJB11, DNAJC6, DNALI1, DNM1L, DNMT3A, DPCD, DPYSL4, DSP, DTD1, DTNA, DUSP10, DUSP26, DUSP8, DYNC1H1, DYNC1LI1, DYNC2I1, DYNC2I2, DYNLT1, DYNLT2B, DYRK2, E2F5, EEF1A2, EFHC1, EFHD2, EFNB2, EFR3B, EGLN3, EIF3A, EIF4A2, EIF4G2, ELAVL4, ELF3, ELMOD1, ELOB, EMC10, ENAH, ENC1, ENO1, ENO2, ENO3, ENPP4, ENTPD4, ENTPD6, EPB41, EPB41L3, EPB41L5, EPC1, EPCAM, EPHB2, EPRS1, EPS8L2, ERBB3, ERICH3, ERO1B, ESPL1, ESPN, ESRRG, ESYT2, EXOSC4, EYA1, EYA2, EZR, F11R, FAABTP, FAAH2, FABP3, FAM174A, FAM174B, FAM3B, FBLIM1, FBRSL1, FBXO10, FBXO21, FBXO32, FGFR3, FGGY, FLNC, FNBP1L, FNDC3A, FNDC5, FOXG1, FOXO6, FOXP4, FRMD3, FRYL, FSD1L, FST, FSTL4, FXR1, FXYD6, FZD3, FZD9, GABARAP, GABARAPL2, GABRB3, GAMT, GAP43, GAS2, GATM, GDAP1, GDE1, GDI1, GET1, GFPT1, GFRA4, GHRH, GIPC3, GKAP1, GLCCI1, GMPR, GNAO1, GNAS, GNB1, GNG8, GOLGA4, GOLGA8A, GOLGA8B, GOLGB1, GOT2, GPC2, GPX2, GRB2, GRB7, GREP1, GRIA2, GRIPAP1, GRSF1, GSE1, GSK3B, GTF2I, GTF2IRD1, GTF3C1, H1-10, H1-4, H2AZ2, H3-3A, H3-3B, HAGH, HCN1, HDAC2, HDAC5, HDAC9, HDGF, HECTD1, HECTD4, HERC2, HERPUD1, HES6, HEY1, HID1, HIGD1B, HIP1R, HIPK2, HK1, HLA-A, HLA-B, HLA-C, HMGB3, HMGCR, HMGCS1, HMGN1, HNRNPA0, HNRNPAB, HNRNPDL, HNRNPR, HNRNPUL2, HOOK1, HRAS, HRK, HS2ST1, HS6ST1, HSBP1, HSP90B1, HSPA4, HSPA5, HSPB3, HTATSF1, HUWE1, HYOU1, ICA1, IDH2, IFI27, IFI6, IFT27, IFT57, IFT81, IGF1R, IGF2R, IGFBP2, IGFBPL1, IGSF1, IGSF9B, ILF2, ILF3, INA, INPPL1, INSM1, INSYN2A, IRAK1BP1, IRS2, IRX2, ISG15, ISL1, ITGA3, ITPR2, IVNS1ABP, JARID2, JMY, JPH4, JPT1, KAT6A, KAT6B, KCNA3, KCNH2, KCNH3, KCNH5, KCNH6, KCNJ6, KCNMA1, KCNN3, KCTD17, KDM1A, KDM1B, KDM3B, KDM4B, KDM5B, KDM6A, KDM7A, KHDRBS1, KHDRBS2, KIAA0232, KIAA2012, KIAA2013, KIDINS220, KIF19, KIF1A, KIF1B, KIF21A, KIF2A, KIF3A, KIF3B, KIF5B, KIF9, KIFAP3, KIT, KLC1, KLC2, KLF13, KLF6, KLHL23, KLHL24, KLHL35, KLHL41, KLK11, KLK12, KMT2A, KMT2C, KMT5B, KREMEN1, KRT18, KRT8, KSR2, L1CAM, L3MBTL4, LAMTOR5, LANCL2, LCORL, LDB3, LGALS3BP, LIN7A, LINGO3, LMO7, LONRF2, LPGAT1, LRBA, LRRC53, LRRIQ1, LRRN1, LSM7, LTAP1, LUC7L, LUC7L3, LURAP1L, LZTS1, LZTS3, MACO1, MACROH2A1, MACROH2A2, MAD2L2, MADD, MAGED1, MAGEF1, MAL2, MAML3, MANEAL, MAP1A, MAP1B, MAP1LC3A, MAP1S, MAP2, MAP6, MAP9, MAPK12, MAPK15, MAPK6, MAPK8IP1, MAPK8IP2, MAPKAPK5, MAPRE3, MAPT, MARCHF6, MARCKSL1, MARK1, MARVELD2, MAZ, MB, MCF2L, MDGA1, MDH2, MDM2, MDM4, ME2, MED16, MED17, MED24, MEF2A, MEGF10, MEGF11, MEGF9, MEIS2, METRN, MEX3A, MFNG, MFSD6, MGAT5, MIB2, MICAL1, MIEN1, MIF, MISP, MKRN1, MLF1, MLLT11, MOAP1, MRAP2, MREG, MRLN, MRPS21, MRPS26, MRTFB, MSI2, MT-CO2, MTCH1, MTCL3, MTHFD2L, MTSS1, MTSS2, MTURN, MUC20, MUC6, MXD1, MXI1, MYBPC2, MYBPH, MYCL, MYEF2, MYH14, MYH3, MYH8, MYL1, MYL11, MYL4, MYL5, MYL6B, MYMK, MYO15A, MYO6, MYO7A, MYOG, MYOT, NAPA, NARF, NAT14, NAV1, NBEA, NBPF1, NCAM1, NDNF, NDRG4, NDUFA3, NDUFA7, NDUFB11, NDUFB8, NDUFC2, NEB, NEBL, NECAB3, NECTIN1, NEFM, NELL1, NES, NEURL1, NEUROD1, NEUROD2, NEUROG1, NGRN, NHERF2, NHLH1, NICOL1, NIPSNAP1, NKAIN4, NKX6-2, NME1, NNAT, NOL4, NONO, NPAS4, NPDC1, NPEPPS, NPNT, NR2F6, NRCAM, NRDC, NREP, NRXN1, NRXN3, NSD1, NSD2, NSF, NSMCE1, NTHL1, NUDT14, NUDT16L1, NUMA1, NWD1, OBI1, OCIAD2, ODC1, ODF2L, OGA, OGDH, OLA1, OLFM1, ORAI2, ORMDL3, OSBP, OSBPL3, OTUD7A, P4HTM, PADI2, PAFAH1B3, PAK3, PALLD, PALM, PAM, PAPSS1, PARD3, PARM1, PARP12, PARP9, PAX9, PAXBP1, PBRM1, PBXIP1, PCBP4, PCLO, PCM1, PCMTD2, PCNX4, PCP4, PCSK1, PCSK1N, PDE4DIP, PDLIM3, PDPK1, PDXDC1, PDXP, PDZD7, PDZRN3, PEBP1, PEG10, PET100, PEX5L, PFKFB2, PFKFB3, PFN2, PGAP6, PGD, PGK1, PGM2L1, PGS1, PHC2, PHF20L1, PHIP, PHTF1, PHYHIP, PI4KA, PISD, PKD1, PKIA, PKIB, PKM, PKP2, PLAC8, PLEKHA6, PLEKHB1, PLEKHG5, PLEKHH1, PLIN5, PLLP, PLPP5, PLXNB2, PMAIP1, PNMA1, PNPLA2, PODXL2, POLR2B, POR, POU4F1, PPFIA4, PPM1B, PPM1E, PPM1G, PPM1H, PPM1L, PPP1R14B, PPP1R17, PPP1R37, PPP1R9A, PRDX1, PRDX2, PREP, PRH1, PRKAR1A, PRKDC, PRKX, PRMT1, PROX1, PRPF8, PRR15L, PRR36, PRR7, PRRC2B, PRUNE2, PRXL2A, PSD3, PSMD2, PTAR1, PTBP1, PTGES2, PTGR3, PTOV1, PTPRS, PTX3, PUM1, PXYLP1, PYGB, QPCT, RAB11A, RAB11FIP1, RAB11FIP3, RAB15, RAB26, RAB3A, RAB3B, RAB3IP, RABGAP1L, RABL6, RAD23B, RALGDS, RALGPS1, RANBP2, RASD2, RASGEF1B, RASSF3, RASSF4, RASSF6, RBBP4, RBFA, RBFOX1, RBFOX2, RBM24, RBM38, RBP1, RC3H2, RCN1, RCN2, REC8, REEP2, REM2, REPIN1, RERE, REV3L, RFX3, RGS17, RHBDD2, RHOBTB3, RHPN1, RIC3, RICTOR, RIMBP2, RIMS2, RIMS3, RIOK3, RIPOR2, RNF150, RNF187, RNPS1, ROBO1, ROBO2, ROGDI, RPAIN, RPH3AL, RPN2, RPRD1A, RPRM, RPS3, RRAGD, RSPH1, RSPH3, RTN1, RTN2, RTN3, RTN4, RTN4RL2, RUFY3, RUNX1, RYR1, RYR2, S100A1, SACM1L, SACS, SARAF, SARDH, SAXO6, SBK1, SCAMP1, SCAMP5, SCARB2, SCG3, SCG5, SCN1B, SCOC, SCYL2, SDF2L1, SEC11C, SEC24C, SECISBP2, SEMA3B, SEMA6A, SEMA6B, SEMA6C, SEPTIN3, SERINC2, SET, SETD5, SEZ6L, SEZ6L2, SF1, SF3B1, SGPP2, SH3BGRL3, SH3GLB1, SH3GLB2, SH3PXD2A, SHC2, SHD, SHF, SHROOM3, SHTN1, SINHCAF, SIX1, SIX4, SKIC3, SKP1, SLAIN1, SLC12A6, SLC19A2, SLC25A22, SLC25A25, SLC25A29, SLC25A39, SLC25A4, SLC25A6, SLC36A4, SLC38A1, SLC39A6, SLC44A3, SLC8A2, SLC9A7, SLCO3A1, SLN, SMAD2, SMAD4, SMARCA4, SMARCA5, SMARCB1, SMARCC1, SMARCD1, SMARCE1, SMC6, SMIM18, SMIM22, SMPX, SMS, SMTNL2, SMYD1, SNAP25, SNAPC3, SND1, SNRPN, SNTB1, SNTG2, SOWAHA, SOX11, SOX2, SOX4, SOX9, SPHKAP, SPINT1, SPINT2, SPOCK1, SPOCK2, SPON2, SPPL2B, SPPL3, SPTAN1, SPTB, SPTBN2, SPTBN4, SRD5A1, SRF, SRGAP1, SRP14, SRP9, SRPK3, SRRM4, SSBP3, SSR4, SSTR2, SSU72, SSX2IP, ST14, ST18, ST7, STAC3, STARD10, STAT1, STEAP3, STIP1, STK25, STK33, STK38L, STK39, STMN1, STMN2, STMN3, STRAP, STRBP, STX1A, STXBP1, SUCO, SUDS3, SUGP2, SUN1, SUN2, SVIL, SVIP, SYBU, SYNE2, SYNGR3, SYNRG, SYP, SYT11, SYT14, SYT4, SYT5, TACC2, TAGLN3, TALDO1, TAMALIN, TANC2, TARS3, TBC1D30, TBC1D8, TBCA, TBCB, TBPL1, TCAF1, TCERG1L, TCF4, TCTN1, TDG, TEAD1, TENM3, TENM4, TERF2IP, TES, TESC, TEX9, TGFB2, THSD7B, TIA1, TJAP1, TLCD3B, TLCD4, TLE1, TLE2, TLE5, TM7SF2, TM9SF2, TMCC2, TMED10, TMED4, TMED7, TMEFF1, TMEM123, TMEM132A, TMEM132E, TMEM134, TMEM178B, TMEM184A, TMEM33, TMEM38A, TMEM61, TMOD2, TMPRSS3, TMPRSS6, TNKS, TNNC1, TNNC2, TNNI1, TNNI2, TNNT1, TNNT2, TNNT3, TNRC6B, TOP2B, TOX3, TP53BP1, TPD52, TPM1, TPM3, TPP2, TRAF4, TRAK1, TRAPPC9, TRDN, TRIB2, TRIM28, TRIM33, TRIM55, TRIM62, TRIT1, TRPM8, TRRAP, TSG101, TSHZ1, TSN, TSPAN13, TSPAN2, TSPAN3, TSPAN33, TSPYL4, TSTD1, TTC19, TTC3, TTC7B, TTN, TUBA1A, TUBB2B, TUBB3, TUBB4A, TUBB4B, TULP4, TUSC3, TWF2, TXLNB, TXNL4A, UBA1, UBASH3B, UBE2E3, UBE2M, UBN2, UBR4, UBXN11, UBXN6, UCHL1, UCP2, ULK1, ULK3, UNC45B, UNC5A, UNC80, UPF3A, UQCR10, UQCRFS1, UQCRQ, URI1, USP13, USP22, USP3, USP34, USP6NL, USP9X, VASP, VCP, VDAC3, VGLL4, VOPP1, VPS13A, VPS13C, VPS35, VWA1, WASF1, WDR54, WDR6, WHRN, WIPI1, WNK1, WNK2, WNK3, WRNIP1, WSB1, WSCD1, WWC1, XRCC5, XRN2, YTHDF2, YWHAE, YWHAH, YWHAZ, ZACN, ZBTB18, ZBTB20, ZC3H7A, ZDHHC1, ZDHHC2, ZEB2, ZFHX4, ZIC2, ZKSCAN1, ZMIZ1, ZMIZ2, ZMYM2, ZNF106, ZNF326, ZNF33A, ZNF385A, ZNF428, ZNF467, ZNF516, ZNF664, ZNF737, ZNF750, ZNF827, ZNF84, ZNF91, ZSCAN18, ZXDC

Column: 41467_2025_62523_MOESM11_ESM.xlsx-Fig_6a-c-Unnamed_15
Genes (740): ABCA1, ABCA10, ABCA6, ABCA8, ABCA9, ABI3BP, ABL1, ACKR3, ACKR4, ACVRL1, ADAM12, ADAM33, ADAMTS12, ADAMTS16, ADAMTS2, ADAMTS5, ADAMTSL3, ADAMTSL4, ADD3, ADGRA2, ADGRD1, ADH1B, ADH5, ADM, AEBP1, AGTR1, AGTRAP, AHNAK, AHNAK2, AIDA, AKAP12, AKR1C1, ALDH1A1, ALDH1A2, ALDH1A3, ALDH1L2, ANG, ANGPTL1, ANGPTL2, ANK2, ANKRD35, ANO6, ANPEP, ANTXR1, ANTXR2, ANXA1, ANXA2, ANXA5, AOX1, AP3S1, APCDD1, APOC1, APOD, APOE, ARAP1, ARF4, ARHGAP10, ARHGAP20, ARHGAP21, ARL1, ARL6IP5, ASPA, ASPH, ASPN, ASS1, ATRAID, AXL, B3GNT9, BDH2, BGN, BICC1, BIN1, BMERB1, BMP1, BMP4, BNIP3L, BOC, BRI3, BSG, BST1, C11orf24, C12orf57, C16orf89, C17orf58, C1QTNF2, C1QTNF3, C1R, C1S, C3, C7, CALHM2, CALU, CAMK2D, CAPN6, CAVIN1, CAVIN3, CBR3, CCDC102B, CCDC80, CCN3, CD248, CD276, CD302, CD34, CD44, CD55, CD63, CD81, CD99, CDC42EP2, CDC42EP5, CDH11, CDIPT, CDK14, CDK2AP1, CDKN1C, CDO1, CDON, CELF2, CEP126, CERCAM, CFD, CFH, CHPF, CHPT1, CHRDL1, CHST12, CILP, CKAP4, CLDN11, CLEC11A, CLEC14A, CLEC3B, CLMP, CMTM3, CNPY4, CNTN1, COL12A1, COL14A1, COL15A1, COL16A1, COL1A1, COL1A2, COL3A1, COL4A1, COL4A2, COL5A1, COL5A2, COL5A3, COL6A1, COL6A2, COL6A3, COL6A6, COLEC11, COLEC12, COLGALT1, COPZ2, CPE, CPED1, CPQ, CPXM1, CPZ, CRABP2, CREB3L1, CREB5, CRISPLD2, CRTAP, CRYBG3, CSF1, CST3, CTHRC1, CTSB, CTSF, CTSH, CTSK, CTSL, CTSO, CTSZ, CXCL12, CXCL14, CYB5A, CYB5R3, CYBRD1, CYGB, CYP7B1, CYS1, CYTH3, DAB2, DAD1, DBI, DBN1, DCHS1, DCLK1, DCN, DDAH2, DDR2, DENND2A, DIO2, DLC1, DLK1, DNM1, DPP4, DPP7, DPT, DPYD, DPYSL2, DPYSL3, EBF1, EBF2, ECM1, ECM2, EEA1, EEIG2, EFEMP1, EFEMP2, EID1, EIF4EBP1, ELN, EMCN, EMILIN1, EMILIN2, EMP1, EMP2, EMP3, EPB41L2, EPB41L3, EPHX1, EPS15, EPS8, ERGIC1, ERLEC1, EVA1B, EXT1, F10, F2R, FAIM2, FAM110B, FAM114A1, FAM13A, FAM3C, FAM43A, FAP, FAT4, FBLN1, FBLN2, FBLN5, FBLN7, FBN1, FBXL7, FCGRT, FEZ1, FGF10, FGF7, FGFR1, FGL2, FHL1, FILIP1, FILIP1L, FKBP10, FKBP11, FKBP14, FKBP7, FKBP9, FLRT2, FMO1, FMO2, FMOD, FNDC1, FNDC3B, FOS, FRMD6, FRZB, FSTL1, FTL, FUCA2, FXYD1, FXYD6, FYN, FZD4, GABARAP, GALNT16, GAS1, GAS7, GASK1B, GATA6, GFPT2, GFRA1, GGT5, GINM1, GLG1, GLI3, GLIPR2, GLT8D1, GLT8D2, GLUD1, GNG12, GNG2, GNPTG, GOLGA2, GOLIM4, GOLM2, GPC3, GPNMB, GPX3, GPX7, GPX8, GRN, GSC, GSN, GSTM3, GSTM5, GXYLT2, GYPC, H2AJ, H6PD, HAND2, HDLBP, HEXA, HEXB, HM13, HMCN2, HNMT, HRCT1, HSD17B11, HSP90B1, HSPB6, HSPG2, HTRA1, HTRA3, HYCC1, ID2, ID3, IFI27L2, IFITM2, IFITM3, IGF1, IGF2, IGFBP3, IGFBP4, IGFBP5, IGFBP6, IGFBP7, IGSF10, IL11RA, IL17RD, IL33, IL34, IL6ST, IRAK3, ISLR, ITGA11, ITGB1, ITGB1BP1, ITIH5, ITM2A, ITM2B, ITPRIPL2, JDP2, JTB, KAZALD1, KCTD12, KDELR1, KDELR2, KDELR3, KRTCAP2, LAMA2, LAMA4, LAMB1, LAMB2, LAMC1, LAPTM4A, LASP1, LDAF1, LDB2, LFNG, LGALS1, LGALS3, LGALS3BP, LHFPL6, LOX, LOXL1, LOXL2, LPAR1, LRP1, LRRC17, LRRN4CL, LSAMP, LSP1, LTBP3, LTBP4, LUM, MAB21L1, MAN1A1, MAP1A, MARCKS, MARVELD1, MATN2, MEDAG, MEOX2, MEST, METRNL, MFAP2, MFAP4, MFAP5, MGAT1, MGP, MGST1, MME, MMP14, MMP16, MMP19, MMP2, MMP23B, MPZL1, MRC2, MSC, MSX1, MT-ND2, MT-ND4, MTDH, MXRA5, MXRA7, MXRA8, MYADM, MYDGF, MYOC, NAGLU, NAV1, NBPF1, NCALD, NDN, NEGR1, NENF, NFIA, NFIB, NFIC, NFIX, NHSL1, NID1, NID2, NNMT, NOTCH2, NOVA1, NPDC1, NR2F1, NRK, NRP1, NRXN2, NT5E, NTAN1, NTM, NTRK2, NUCB1, NUCB2, NUCKS1, NUMBL, NUPR1, OAF, OAT, OGN, OLFML1, OLFML2A, OLFML2B, OLFML3, OMD, OS9, OSBPL1A, OSR1, OSR2, OSTC, P3H1, P3H3, P3H4, P4HA1, P4HA2, P4HB, PAM, PAMR1, PAPSS2, PARVA, PCDH18, PCDH7, PCOLCE, PCOLCE2, PCYOX1, PDGFD, PDGFRA, PDGFRB, PDGFRL, PDIA3, PDK4, PDLIM2, PDZRN3, PENK, PGRMC1, PHACTR2, PHLDB1, PI16, PID1, PIGT, PIK3R1, PIP4P2, PKD2, PLAC9, PLAGL1, PLAT, PLAU, PLBD1, PLD3, PLEKHA5, PLEKHH2, PLOD1, PLPP1, PLPP3, PLSCR4, PLXDC1, PLXDC2, PMP22, PODN, POGLUT3, POSTN, PPDPF, PPIB, PPIC, PPL, PRDX4, PRELP, PREX2, PRICKLE1, PROCR, PROS1, PRRX1, PRRX2, PRSS23, PSAP, PTGDS, PTGFRN, PTGIS, PTGS1, PTMS, PTN, PTPRA, PTPRD, PXDN, PYCR1, RAB32, RAB3IL1, RABAC1, RARRES2, RBMS1, RBP5, RBPJ, RCN1, RCN3, RECK, RER1, RET, REXO2, RGMA, RGS10, RHOBTB3, RHOJ, RHOU, RNASE4, RNF130, RNF146, RNH1, ROBO3, RPN1, RRAS, RRBP1, RSPO3, RTL8C, RUNX1T1, S100A10, S100A11, S100A13, S100A4, S100A6, SAMHD1, SASH1, SCARA5, SCARB2, SCARF2, SCN7A, SCPEP1, SDC2, SDC3, SDCBP, SDF4, SEC24D, SEC31A, SEC61G, SEC62, SELENBP1, SELENOF, SELENOM, SELENOP, SELENOS, SEMA3B, SEMA3C, SEMA3D, SEPTIN11, SERF2, SERINC1, SERPINE2, SERPINF1, SERPING1, SERPINH1, SETD7, SFRP1, SFRP2, SFRP4, SGCB, SGCD, SGCE, SH3BGRL3, SH3D19, SH3PXD2B, SLC29A1, SLC39A13, SLC39A7, SLC40A1, SLC44A1, SLIT2, SMIM14, SMOC2, SNED1, SNX9, SOD3, SPARC, SPARCL1, SPATA6, SPOCK1, SPON1, SPON2, SPRY1, SPRY2, SPTAN1, SPTBN1, SRI, SRM, SRPX, SRPX2, SSC5D, SSPN, SSR2, SSR3, SSR4, ST3GAL4, STEAP4, SULF1, SURF4, SVEP1, TACC1, TBC1D12, TCF4, TCF7L2, TENT5A, TET1, TFPI, TGFBR2, TGFBR3, THBS2, THBS3, THY1, TIMP1, TIMP2, TIMP3, TMBIM4, TMED2, TMED3, TMED9, TMEM119, TMEM176A, TMEM176B, TMEM204, TMEM214, TMEM258, TMEM35B, TMEM43, TMEM45A, TMEM50A, TMEM59, TMEM98, TMOD2, TMOD3, TMSB10, TMT1A, TNFAIP2, TNFAIP6, TNFRSF1A, TNFSF12, TNFSF13B, TNS2, TNXB, TP53I11, TP53I13, TPPP3, TPST1, TRAM1, TRIL, TRIO, TRIOBP, TSC22D3, TSHZ2, TSPAN4, TSPO, TUBA1A, TUBA1B, TUBB, TWIST1, TWIST2, TXNDC15, TXNDC5, TXNIP, UGDH, UST, VAT1, VCAN, VEGFB, VEGFC, VGLL3, VIM, VIT, VKORC1, WIPI1, WLS, WNT11, WNT5A, YIF1A, YPEL3, ZBTB16, ZBTB20, ZCCHC24, ZEB1, ZEB2, ZFPM2, ZHX3, ZNF385D

Column: 41467_2025_62523_MOESM11_ESM.xlsx-Fig_6a-c-Unnamed_18
Genes (799): A2M, A4GALT, ABCB1, ABCD4, ABCG1, ABHD17A, ABI3, ABL2, ABLIM1, ABLIM3, ACACB, ACE, ACKR1, ACSL5, ACTN1, ACVRL1, ADAM10, ADAM15, ADAMTS4, ADAMTS9, ADCY4, ADGRF5, ADGRG1, ADGRL4, ADM5, AFAP1L1, AFDN, AFF1, AHNAK, AHR, AIF1L, AKT3, ANKRD29, ANKRD65, AP1S2, AP2S1, APLNR, APOL3, APOLD1, AQP1, ARAP3, ARGLU1, ARHGAP18, ARHGAP23, ARHGAP26, ARHGAP29, ARHGAP31, ARHGDIA, ARHGDIB, ARHGEF12, ARHGEF15, ARL15, ARL2, ARL4A, ARPC1B, ARPC5L, ARRB1, ARRDC3, ASAP1, ASL, ASPH, ATN1, ATP1A1, ATP5F1E, ATP8A1, ATP8B1, AVPR2, B2M, BACC1, BACE2, BAG3, BCAM, BCAP31, BCAR1, BCL10, BCL3, BCL6B, BEND7, BMPR2, BNIP2, BRI3, BST2, BTNL9, C1orf115, C1orf54, C2CD4B, CADPS2, CALCRL, CALM1, CAPNS1, CAPZA2, CARD10, CARD16, CARD8, CASKIN2, CASP4, CAV1, CAV2, CAVIN1, CAVIN2, CCDC50, CCDC68, CCDC69, CCDC85B, CCL14, CCL23, CCM2L, CCNL1, CCNY, CD109, CD14, CD151, CD200, CD2AP, CD300LG, CD320, CD34, CD36, CD59, CD74, CD81, CD9, CD93, CD99, CDC37, CDC42, CDC42BPB, CDC42EP2, CDC42EP3, CDC42EP5, CDH5, CDK17, CEMIP2, CEP112, CEP68, CETP, CFI, CFL1, CFLAR, CHD7, CIMAP1B, CLDN15, CLDN5, CLEC14A, CLEC1A, CLEC2B, CLEC3B, CLIC1, CLIC2, CLIC4, CLIC5, CLU, CMIP, CNKSR3, CNN3, CNRIP1, COL15A1, COL4A1, COL4A2, COTL1, COX17, CPD, CPLX1, CPNE2, CPNE8, CPVL, CRACR2B, CRIM1, CRIP2, CRK, CRYBG3, CSF2RB, CSF3, CSGALNACT1, CSRP2, CTNNA1, CTNNAL1, CTNND1, CTSC, CTSH, CTTNBP2, CTTNBP2NL, CX3CL1, CXCL12, CYB5A, CYB5R3, CYTH1, CYYR1, DAB2IP, DAD1, DCHS1, DDX21, DDX3X, DGKE, DIPK1B, DIPK2B, DLC1, DLL4, DNAJA1, DNM3, DOC2B, DOCK4, DOCK6, DOCK9, DPYSL2, DUSP1, DUSP23, DUSP6, DYNLL1, ECE1, ECSCR, EDN1, EDNRB, EFCAB14, EFNA1, EFNB2, EGFL7, EGLN1, EHD2, EHD4, EIF2S2, ELF1, ELK3, ELK4, ELMO1, ELOVL1, EMCN, EML3, EMP1, EMP2, ENG, ENPP2, ENTPD1, ENY2, EPAS1, EPB41L4A, EPHB4, EPN1, ERF, ERG, ESAM, ETS1, ETS2, EVA1C, EXOC3L2, EXOC6, F11R, F8, FABP4, FABP5, FAM110D, FAM13C, FAM167B, FAM241A, FAM43A, FCGRT, FES, FEZ2, FGD4, FGD5, FIS1, FKBP1A, FKBP9, FLI1, FLNB, FLOT1, FLT1, FLT4, FMNL3, FRY, FRYL, FSCN1, FXYD5, FYN, FZD4, GALNT18, GARRE1, GASK1B, GATA2, GBP4, GFOD1, GFOD2, GIMAP1, GIMAP4, GIMAP5, GIMAP6, GIMAP7, GIMAP8, GIPC2, GIT1, GJA1, GMFG, GNAI2, GNAI3, GNAQ, GNAS, GNB4, GNG11, GNG5, GNS, GPIHBP1, GPR146, GPRC5B, GRB10, GRN, GSDMD, GUK1, HAPLN3, HBEGF, HDAC7, HDAC9, HDGFL3, HECW2, HEG1, HERC2, HEY1, HHEX, HID1, HIP1, HIPK3, HLA-A, HLA-B, HLA-C, HLA-DMA, HLA-DMB, HLA-DPA1, HLA-DPB1, HLA-DQA2, HLA-DRA, HLA-DRB1, HLA-DRB5, HLA-E, HLA-F, HOXD8, HOXD9, HPCAL1, HSD17B11, HSPA12B, HSPA2, HSPG2, HYAL2, ICA1, ICAM1, ICAM2, ID1, ID3, IER3, IER5, IFI16, IFI27, IFI44, IFI44L, IFITM1, IFITM2, IFITM3, IGF2BP2, IGFBP2, IGFBP3, IGFBP4, IGFBP7, IL13RA1, IL1R1, IL33, IL3RA, IL6ST, INPP1, INSIG1, INSR, IQGAP1, IRF7, ITGA1, ITGA5, ITGA6, ITGB4, ITM2A, ITPRID2, JAG2, JAM2, JCAD, KANK3, KBTBD2, KCTD12, KDR, KIF26A, KIFC3, KLF2, KLF4, KLF7, KLHL3, KTN1, LAMA5, LAP3, LAPTM4B, LCORL, LDB2, LDLR, LEPR, LEPROT, LEPROTL1, LGALS9, LHX6, LIFR, LIMS2, LIPA, LMCD1, LMO2, LPAR6, LPCAT2, LPCAT4, LRATD2, LRG1, LRMDA, LRP5, LRRC32, LRRC70, LRRC8C, LRRFIP1, LUZP1, LY6E, LY6H, LY96, LYL1, LYST, MACF1, MAGI1, MALL, MANSC1, MAP3K11, MAP3K3, MAP4K4, MAPK11, MAPK3, MARCKSL1, MATN2, MCF2L, MCTP1, MECOM, MEF2A, MEF2C, MEOX1, MEOX2, MET, MFNG, MGAT1, MGAT4A, MGLL, MGST2, MIDN, MLKL, MMP15, MMP28, MMRN1, MMRN2, MRTFB, MSN, MT-ND1, MT-ND2, MT-ND5, MT-ND6, MTUS1, MX1, MYCBP2, MYCT1, MYH9, MYL12A, MYL12B, MYO1E, MYO5C, MYRIP, NCOA7, NDRG1, NDST1, NECTIN2, NEDD4, NEDD9, NES, NEURL1B, NFIB, NFKBIZ, NHERF2, NHSL2, NIBAN2, NLRP1, NNMT, NOL4L, NOP10, NOS3, NOSTRIN, NOTCH1, NOTCH4, NOVA2, NPC2, NPDC1, NPR1, NR5A2, NRN1, NRP1, NSUN6, NUAK1, NUCB1, OAS2, OAS3, OCIAD2, OLFM1, ORAI1, PAK2, PALM2AKAP2, PALMD, PARP14, PARVB, PCDH1, PCDH12, PCDH17, PDE2A, PDGFB, PDIA5, PDIA6, PDLIM1, PDLIM5, PEA15, PECAM1, PHACTR2, PHACTR4, PICALM, PIEZO1, PIK3C2A, PIK3C2B, PIK3R3, PIM3, PITPNC1, PKN1, PKN3, PKP4, PLAAT3, PLCB1, PLCB4, PLCG1, PLCG2, PLEC, PLEKHG1, PLEKHO2, PLPP1, PLSCR1, PLVAP, PLXND1, PML, PNP, PNPLA2, PODXL, POLE4, POMP, PPARG, PPFIBP1, PPM1F, PPP1R13B, PPP1R16B, PPP2R5A, PPP3CA, PRCP, PREX2, PRKCH, PRKD2, PROS1, PSMB8, PSMB9, PTBP3, PTMA, PTPN12, PTPN14, PTPRB, PTPRE, PTPRM, PTTG1IP, PXN, QKI, RAB11A, RAB11FIP5, RAB13, RAB5C, RAC1, RAI14, RALB, RALGAPA2, RALGDS, RAMP2, RAMP3, RAPGEF2, RAPGEF3, RAPGEF4, RAPGEF5, RASA4, RASAL2, RASGRP3, RASIP1, RBM8A, RBMS2, RBP7, RCAN1, RDX, RELL1, RFLNB, RGCC, RGL2, RGS3, RHOC, RHOJ, RHOU, RIPOR1, RNASE1, RND1, RNF125, ROBO4, RPGR, RPS4Y1, RPS6, RPS6KA2, RRBP1, RSRP1, S100A10, S100A13, S100A16, S1PR1, SAMHD1, SASH1, SAT1, SBNO2, SCARB1, SCARF1, SDCBP, SEC14L1, SELE, SELENON, SELENOW, SELP, SEMA3G, SEMA6A, SEMA6B, SERINC3, SERPINB6, SERPINH1, SERTAD1, SH2D3C, SH3BGRL2, SH3GLB1, SHANK3, SHC1, SHE, SHISA5, SHROOM4, SIGIRR, SIRPA, SKAP2, SLAMF1, SLC25A25, SLC25A32, SLC29A1, SLC2A3, SLC44A2, SLC6A6, SLC8A1, SLFN5, SMAD1, SMAD6, SMAGP, SNAI1, SNAP23, SNCG, SNRK, SNTB2, SNX3, SOCS2, SOCS3, SOS1, SOX17, SOX18, SOX7, SP100, SPAG9, SPARCL1, SPCS3, SPHK1, SPNS2, SPTAN1, SPTBN1, SPTLC2, SRGN, SRP14, SRSF4, SRSF7, SSH1, ST6GAL1, ST8SIA4, STAB1, STARD8, STAT3, STIM2, STOM, STX12, STXBP1, SULF2, SULT1C2, SWAP70, SYNE2, SYNPO, SYPL1, TACC1, TACR1, TAGLN2, TAMALIN, TANC1, TAOK2, TAP2, TAPBP, TCF4, TCIM, TCN2, TEK, TES, TFPI, TGFBR2, TGM2, THBD, THSD1, THSD7A, TIE1, TJP1, TLL1, TLR4, TM4SF1, TM4SF18, TMBIM4, TMCC3, TMEM123, TMEM204, TMEM219, TMEM255B, TMEM273, TMEM44, TMEM70, TMEM88, TMOD3, TMSB10, TMSB4X, TNFAIP1, TNFRSF10D, TNFRSF1A, TNFRSF1B, TNFRSF4, TNFRSF6B, TNFSF10, TNS2, TOMM5, TPD52L1, TPM3, TPM4, TPST2, TRIB2, TRIM16, TRIM25, TRIM47, TRIOBP, TSHZ2, TSPAN12, TSPAN13, TSPAN14, TSPAN15, TSPAN18, TSPAN4, TSPAN7, TSPAN9, TUBB6, TXNIP, UACA, UBE2D3, UBE2J1, UGCG, UPP1, USHBP1, UTRN, VAMP5, VEGFC, VIM, VSIR, VWA1, VWF, WARS1, WNK1, WWP1, WWTR1, XAF1, YES1, YPEL2, YWHAB, YWHAH, ZFP36, ZMIZ1, ZNF267, ZNF385D, ZNF467

Column: 41467_2025_62523_MOESM11_ESM.xlsx-Fig_6a-c-Unnamed_21
Genes (648): A1BG, A2M, ABCC9, ABR, ABTB1, ACKR3, ACTA2, ACTB, ACTG2, ACTN1, ACTN4, ADAMTS1, ADAMTS4, ADAMTS9, ADAP2, ADCY3, ADCY5, ADGRA2, ADIRF, ADISSP, ADRA2A, AK1, AKAP1, AKAP6, AKT3, ALKAL2, AMPH, ANGPT1, ANGPT2, ANGPTL4, ANKRD29, ANO1, ANXA6, AOC3, AOPEP, APCDD1, APOLD1, ARHGAP10, ARHGAP17, ARHGAP29, ARHGAP6, ARHGEF10L, ARHGEF17, ARHGEF25, ARHGEF7, ARID5A, ARL5B, ARPC1A, ARPC5, ASAH1, ATF3, ATP10A, ATP1A2, ATP1B2, ATP1B3, ATP2B4, ATP5F1B, ATP5MC2, ATP5ME, ATP5PO, AVPR1A, B3GNT2, BAG3, BCAM, BCAS2, BCAS3, BGN, BMP5, BTG2, C11orf96, C12orf57, C12orf75, C1QTNF1, C1QTNF2, C1orf54, C8orf88, CABIN1, CABP1, CACNA1C, CACNA1H, CACNB2, CALD1, CALHM2, CALM2, CALM3, CAMK1, CAMK2G, CAMK2N1, CAMTA1, CAP2, CAPZA2, CASQ2, CAV1, CAV2, CAVIN1, CAVIN3, CBLN1, CCDC107, CCDC3, CCL2, CCL8, CCND1, CCNH, CCNL1, CD151, CD36, CD59, CD9, CDC42EP1, CDH6, CDK2AP2, CDKN1A, CDS2, CEBPB, CEBPD, CFL1, CHCHD10, CHD1, CHN1, CHURC1, CISH, CKB, CKMT2, CLIC4, CLMN, CNBP, CNN1, CNN3, COBLL1, COL14A1, COL18A1, COL4A1, COL4A2, COQ10B, COX14, COX4I2, COX5B, COX6A1, COX6C, COX7A1, COX7A2, COX7B, COX8A, COXFA4, COXFA4L2, CPE, CPED1, CPNE2, CREM, CRIM1, CRIP1, CRIP2, CRISPLD2, CRTAP, CRTC3, CRYAB, CSPG4, CSRNP1, CSRP1, CSRP2, CTDSPL, CTNNA3, CX3CL1, CYB5R3, CYC1, CYCS, CYP4X1, CYSTM1, DAAM2, DACT3, DBNDD2, DDAH2, DDIT4, DDR2, DEPP1, DGKG, DKK3, DLC1, DMD, DMPK, DNAJB9, DNAJC27, DNTTIP2, DPY19L2, DSTN, DTX3, DUSP8, DYNLL1, DYNLT1, EBF1, EBF2, ECRG4, EDIL3, EDNRA, EDNRB, EEF1D, EFHD1, EFNA1, EGFL6, EGFLAM, EHBP1L1, EHD2, EIF3K, EIF4A3, ELN, EMD, ENPEP, ENTPD1, ENTPD3, EOLA2, EPAS1, EPN2, EPS8, ERF, ESAM, ESYT2, FABP4, FABP5, FADS3, FAM107B, FAM162B, FARP1, FAT1, FAU, FBXL13, FBXO32, FDFT1, FERMT2, FGF1, FHL1, FHL5, FILIP1, FILIP1L, FKBP4, FLNA, FOS, FOSL2, FOXC2, FOXF1, FOXS1, FRY, FRZB, FXYD1, FZD10, GABRD, GADD45B, GBP2, GJA4, GJC1, GLA, GLRX5, GNAI1, GNAS, GNB4, GPAT2, GPI, GPM6B, GPR20, GPR4, GPRC5C, GRIP2, GRK5, GTF2B, GUCY1A1, GUCY1A2, GUCY1B1, GZF1, HACD1, HCFC1R1, HES1, HES4, HEY2, HEYL, HIGD1B, HIP1, HRC, HRH2, HSDL2, HSPA2, HSPB2, HSPB6, ID1, ID3, ID4, IER2, IER3, IER5L, IFITM2, IFITM3, IGFBP5, IGFBP7, IL6, ILK, INAFM1, INF2, INHBA, INPP4B, INPP5A, IQGAP1, IRAG1, IRF2BPL, ISG15, ISYNA1, ITGA1, ITGA7, ITGA8, ITGB1, ITGB5, ITIH5, ITPK1, JAG1, JUN, JUNB, JUND, KANK2, KCNA5, KCNAB1, KCNE4, KCNJ8, KCNK17, KCNMA1, KCNMB1, KIAA0040, KIRREL1, KLF11, KLF2, KLF9, KLHL23, LBH, LDHB, LDOC1, LGALS1, LGALSL, LGI4, LHFPL6, LIMS2, LINGO1, LITAF, LIX1L, LMCD1, LMNA, LMOD1, LPP, LRRC10B, LRRC32, LTBP1, LURAP1L, MAFF, MAFK, MAGED2, MAMDC2, MAP1B, MAP1LC3A, MAP3K20, MAP3K7CL, MAP7D3, MAPRE2, MARK1, MAT2A, MCAM, MEF2B, MEF2C, MEF2D, MFGE8, MGLL, MGST3, MICAL1, MICAL2, MIDN, MOB2, MOCS1, MPRIP, MRGPRF, MRPL32, MRPL33, MRPS6, MSN, MSRB3, MT-ATP8, MT-CO1, MT-ND1, MT1A, MT1E, MT1M, MT2A, MTHFD2, MUSTN1, MYADM, MYC, MYH11, MYH9, MYL6, MYL9, MYLK, MYO1B, MYOCD, MYOM1, NAF1, NBEAL1, NCK2, NDN, NDRG2, NDUFA13, NDUFB10, NDUFB2, NDUFB7, NDUFB9, NDUFS5, NET1, NEURL1B, NEXN, NFASC, NFIL3, NGRN, NIBAN1, NMD3, NME4, NOL3, NOTCH3, NPTN, NPY1R, NR2F2, NR4A1, NR4A2, NR4A3, NRARP, NRGN, NRIP2, NT5DC2, NTF3, NTN4, NTRK2, NTRK3, NUDT4, NXT1, OAT, OAZ2, OLFML2A, OR51E1, OSBPL1A, OSBPL9, PACSIN2, PACSIN3, PALM2AKAP2, PARM1, PCDH1, PCSK7, PDE1B, PDE3A, PDE5A, PDGFA, PDGFRB, PDK4, PDLIM3, PDLIM5, PDLIM7, PGF, PHLDA1, PHLDA2, PHLDB2, PICALM, PIGA, PIP5K1B, PKIG, PLAC9, PLCB4, PLCE1, PLCL1, PLEKHG3, PLEKHH3, PLEKHO1, PLN, PLS3, PMEPA1, PNMA1, POLR1H, PPP1R12A, PPP1R12B, PPP1R12C, PPP1R14A, PPP1R15A, PPP1R15B, PPP1R18, PRKG1, PRMT9, PROCR, PRPH, PRRX2, PTEN, PTGIR, PTK2, PTMA, PTMS, PTP4A3, PTPRK, RAB20, RAB31, RAMP1, RAP2A, RASD1, RASGRP2, RASL11A, RASL12, RASSF1, RBPMS, RBPMS2, RCAN2, RCSD1, RELL1, RERG, RERGL, RGS16, RGS5, RGS6, RHOB, RHOC, RHOQ, RNF152, ROCK1, ROCK2, RPL10A, RPL14, RPL15, RPL21, RPL23A, RPL3, RPL37A, RPS16, RPS25, RPS5, RRAD, RRAS, RSU1, SBDS, SBSPON, SELENOK, SELENOM, SELENOW, SEMA5B, SEPHS2, SEPTIN4, SEPTIN5, SEPTIN7, SERPINI1, SERTAD1, SERTAD3, SGCA, SH3BGRL, SLC22A3, SLC25A25, SLC25A3, SLC25A5, SLC25A6, SLC2A3, SLC38A11, SLC6A9, SLC8A1, SLCO3A1, SLFN11, SLIT3, SLMAP, SMARCD3, SMIM10, SMTN, SNTA1, SOD3, SORBS1, SORBS2, SORBS3, SORT1, SOX13, SOX5, SPARC, SPARCL1, SPECC1, SPEG, SRSF3, ST6GALNAC6, STARD13, STEAP4, STOM, SUSD2, SUSD5, SYNE2, SYNM, SYNPO2, SYTL2, TACC1, TAGLN, TBC1D1, TBX18, TBX2, TCIM, TEAD2, TGFB1I1, TGFBI, THBS1, THBS4, THRA, TIMP3, TINAGL1, TIPE3, TJP1, TLN1, TMEM38B, TMEM47, TMEM51, TNFSF12, TNS1, TNS2, TP53I11, TP53INP2, TPM1, TPM2, TPM4, TRPC6, TRPV2, TTLL7, TUBA1A, TUBA1B, TUBA1C, TWSG1, UBA2, UBR1, UQCR11, UQCRB, UTRN, VASN, VASP, VCL, VIM, VPS13D, WDR1, WDR45B, WFDC1, WTIP, YBX1, YBX3, YWHAQ, ZBTB38, ZEB2, ZFHX3, ZFP36, ZFP36L1, ZNF141, ZNF331, ZNF503, ZNF703
